Paper: PMC6240145 (part 9 of 16)
Gene lists read by software from the paper's tables and supplementary files (Rummagene). Names were converted to human gene symbols, whatever the organism studied; row order is not kept.

Column: EC-18-0329-s002.xlsx-OB_miRNA_targets-Unnamed_17
Caption: Supporting Data 1
Genes (2039): PRDM4, GPD2, DCAF7, CREBRF, PITX1, DSTN, CRIM1, ARHGAP5, DCP2, MIOS, TNFRSF21, CMPK1, DEPDC1, MAPKBP1, STC1, MRPL10, ANKIB1, LMBR1, UQCRC1, MLLT6, TMEM219, ZC3H7A, SESN3, RAB22A, PHF1, LNPK, FRMD6, PABPC3, TFG, CHD9, MARCKS, TMPO, BBX, NR4A2, ATAD2, SMU1, SDAD1, PITPNA, GOLIM4, RMND5B, KDM3A, CCDC50, SGMS2, SFMBT1, CRTC2, FKBP7, FOXQ1, SMC4, PXYLP1, MTERF4, TAF6, RABEP1, LY75, ZFYVE9, TMEM267, HOXB3, ARIH2, TMX3, KIAA1191, PIGM, SLC29A2, DHCR24, ILF3, RAB5C, TMED7, PSMA4, RACGAP1, ZNF236, TNFRSF10B, SEPHS1, SREK1, NPIPA7, TUBB4B, FOSL2, POLE, LRIG1, CITED2, ATL3, ZNF850, KBTBD8, SMG1, ESS2, ADAMTS1, ZNF138, MRPL44, CPS1, CTSA, CCDC47, TUBGCP3, PPP1CC, FEZ2, BNC2, TTPAL, CHMP3, YPEL1, KLF11, SLC41A1, ABCC5, TBC1D20, PIAS2, BTBD10, COX20, ADAR, TRA2B, MARCHF6, FAF1, UNKL, CNOT6L, RPP40, PDE7A, UBAP1, CDK2AP1, SLC38A1, ZNF362, CSTF2, COMMD3, VMA21, LRCH3, KLF10, NCOA3, CDIN1, SLC71A1, CYSTM1, CBY1, ETF1, EXOSC10, PRUNE2, SAMTOR, PDXK, PSD3, TRAK2, FBXO48, PRICKLE2, NUP205, SMG6, TUSC2, CDCA4, ELMO2, CD164, PTEN, MAST4, UBR5, PPM1H, SH3GL1, FMNL2, SHCBP1, SEMA6A, HMCES, SAMD12, AGPAT5, APH1A, LSM14A, ARIH1, CAV2, RORA, RHOF, YTHDF1, TRAK1, GRHL2, PHF10, STK17A, ZNF280B, BCORL1, PAM, SOCS7, GLO1, ZMPSTE24, MBD6, MCL1, MTMR3, PCDHGB6, ABHD5, GIGYF1, YIF1B, SEPTIN3, PUDP, ECHS1, PTP4A2, WDR26, THAP7, CHKA, MEX3D, SAMD8, OPA3, CUX1, MVK, PALLD, TMEM25, MSANTD4, KDM3B, LHFPL2, APPL1, PTGR3, VEGFA, PDE3B, RAB11FIP1, TUT1, GPR176, MBOAT2, ALG2, HERPUD1, SOX4, GLCE, HNRNPR, MIDEAS, HNRNPD, SLC22A23, FKBP3, HPS1, H3C12, TNRC6B, NIPA1, F11R, BPTF, BCL6, OSR1, PCDH7, DST, KDELR2, XBP1, RNF139, STRN3, PXDN, PARP1, LRRC58, LONRF2, ZNF880, RB1, NDUFS2, SPTBN1, NRBF2, ETV1, TMED7-TICAM2, RUNX3, YWHAQ, FA2H, CHRAC1, PPP2CA, KLB, PRKAB2, PIKFYVE, TAF4, VBP1, ECT2, TSKU, ALG10B, CCDC25, TBC1D24, RCC1, SLC25A37, CHML, SPTY2D1, MCM3, FIGNL1, PBX3, GRSF1, FGL2, DNAJC27, EPHA4, GCH1, CCNT2, CYTH1, PSMC1, SLC15A4, SPOPL, C6orf120, FOXJ2, FNDC3B, PLEKHM1, NR3C2, TMEM127, RCHY1, KYNU, WDR89, PABPC4, IRF2BP2, UGCG, NFIA, ANKRD29, H3C13, NETO2, HOOK1, PSMB4, PPM1G, DDX21, CIT, CEP104, VEZT, FHIP2A, ECHDC1, SLC4A7, SPATA2, ATP2B1, MAT2A, NABP1, ZC3H12C, AP3S2, NCEH1, ATP6V1G1, COA7, HNRNPL, PABPC4L, ZFHX4, MED6, METTL14, CELSR3, FBXL3, SEMA7A, ALG13, LINS1, SH3PXD2A, PPP4R2, CLTC, DEDD, TADA1, ZNF875, CLINT1, CCNB1, PANK3, HIPK3, SMAD2, INIP, REXO2, C18orf32, CXCL8, VPS26A, STC2, C6orf62, EXOC1, SKI, MRPS2, SPRED1, HYOU1, VPS72, CDC6, ENO1, TCERG1, SRPK1, DDX39B, TMEM167A, AHCTF1, SBNO1, RRM2, GPBP1L1, BCL2L11, CALD1, ULK1, ZNF318, BAZ2A, RASSF3, ZNF805, ZNF224, MYO1B, ATXN7L3, HK1, WDR6, HTR2C, PRKAR2B, MTSS2, GAK, BPNT2, ARRDC4, CPT2, ARL1, POLR3G, DMTF1, PTPRK, PURB, NUFIP2, TLN1, CDKN2C, FNIP1, CNOT6, REEP5, BEND4, MIMS1, PIK3C3, PBRM1, CCDC86, MAP3K14, PARD6B, PHF12, TFAM, GDA, TGOLN2, CRY2, DAPK1, YTHDC1, PGAP1, ARHGAP32, SEC14L1, LNPEP, ZNF19, FKBP14, SH3BP5, DDX52, ARMC1, CUL3, DCTN1, DPP9, SEPTIN2, ZBTB7A, PGAM5, ZMIZ1, MKLN1, MAGT1, CCND2, EIF4A2, BTG2, ARHGEF3, YWHAB, PKIB, FAM219B, ZFYVE26, DSTYK, FOXC1, CTNNA1, TMEM242, ABHD13, PSMD4, POC1B-GALNT4, TLCD4, TENT4B, AGO1, RSRP1, KLHL20, NOL8, BRIX1, FICD, B4GALT3, SOWAHC, TBX3, GNS, RPS6KA3, BACH1, RLIM, SQSTM1, ARHGAP12, PAPOLG, NUAK1, PFAS, PKD1, TBC1D2B, PBXIP1, LAMP3, URI1, PDLIM5, ZHX3, CAND1, GPN3, GPR137, CCT5, MOB1A, FAH, PRR14L, NHLH2, MCF2L, PCNP, SLC4A1AP, PRKDC, AREL1, MPHOSPH10, C8orf33, KIF5B, UBE2J1, EHBP1, FZD3, CEP57, HSPA4L, PSMD11, AP2A2, LAMTOR1, FAM3C, NCAPG2, ZHX1, CDC73, RPUSD3, MYO19, MTMR9, GPS1, OGA, PIK3R3, ICAM4, NSUN7, ELOVL5, SRSF6, BTG3, LTAP1, SATB2, MSI2, PRXL2C, BZW1, PXK, NR4A1, KMT2D, PYURF, WASF3, FKBP1A, PSAP, MOXD1, PURA, RAN, ARHGEF10, ZNF561, DCP1A, SETD7, HBP1, ZNF195, ZBTB43, SDCBP, RPS6KA5, ZNF410, PRPF40A, COL4A2, PFKFB3, SNTB2, CENPB, DDHD1, CASP2, RPS6KA6, SYMPK, NKIRAS1, LSM14B, SUSD1, PRRG4, TNFAIP1, LAMTOR5, RIC1, BAG2, DDX46, KIF14, LIF, KLHL9, DAZAP2, HNRNPUL1, CANX, ADAM9, PRR15, PTGES3, EPHB4, UBR1, TET3, AAK1, ANKH, LCORL, MRPL19, FZD6, HIF1A, MARCHF7, PDZD11, RAPH1, BUD23, PYGL, LRRC8D, NR2C1, SERTAD2, ANKRD11, ZNF570, CLIC4, PRCP, ANLN, TMOD2, TRIM32, BMAL2, MED28, RAB30, NFE2L2, DVL3, ATP1B3, AKAP11, SMG7, HMGXB4, PGP, GOLGB1, CERS2, TMCO1, TCF7L1, NUP153, KLHL28, RSBN1, UBN1, PCID2, KMT2B, COA8, GFM1, KDM2A, ABHD2, AMBRA1, FGF5, RAB18, SON, CHAF1A, TLE3, NUBP1, FOXJ3, TAGAP, BNIP2, ABRAXAS1, CDK4, DNAJC28, KLHL2, PNKD, LATS2, MAP3K5, ATP5F1B, RNF217, REEP3, UBE2L3, TAOK3, PAPOLA, CAPN9, LAPTM4A, ZNF384, RHOC, CD46, PRR5, FRK, NRBP1, RBM23, NONO, TMCC1, LAMA3, BTBD7, VCP, EGLN3, MEF2A, FBXO46, VPS13C, DDX5, CALM1, TENT4A, MOAP1, NCAPH, SSRP1, POLR2A, KHSRP, ZNFX1, NUP58, TYW2, APLP2, STXBP5, GABBR1, SP1, STK38, BIRC5, SNAP29, MICA, USP34, NHLRC3, AGO4, PCYT1A, VCL, POFUT1, PTPN4, CSNK1G1, ACTR2, TRIM68, CWC22, TRAM1, CSRNP3, ANAPC11, DAB2, PI4KB, ATXN1, TANC1, PPP1R18, NUDT21, RAC1, FERMT2, ALKBH4, EPS15L1, SMC1A, USP11, FADS1, SLC35A1, ERLIN2, KDM5B, ZDHHC17, DNAJB11, AHRR, UBE2W, CPNE1, RBP1, KBTBD6, KIFBP, CS, RRAS2, LDLR, IGF2, C3orf38, HCN1, POU3F2, CSGALNACT1, TSPYL1, DYNC1H1, LBR, SHOC2, MCRIP1, CAP1, YY1, PRDX6, TMED8, CWF19L1, CMTM3, NR2C2, MED12L, AHSA1, CROT, PHTF2, CCDC134, TMEM200C, TGFB1I1, CCNG2, DDR2, SGMS1, TAX1BP1, HSBP1, RNF167, COPS3, UHMK1, E2F1, GAN, DNM1L, APOOL, GGA3, ZMYM5, FAM199X, WNK3, LRP3, EBP, EZH2, ZIC2, ADIPOR2, THAP1, CCDC88C, NUP188, GGNBP2, SLC48A1, ARAP2, ENAH, RIMKLA, CDKN1B, ARMC8, ASB1, PDZD8, PKN2, PTPDC1, UCHL5, SYTL4, PHC3, SHTN1, PIK3R2, YOD1, MYLIP, NFAT5, PROSER1, ZNF800, CAMK2N1, CELF2, BTN3A1, CELF1, GINM1, ADNP, TTF2, CNIH1, SYT17, TBC1D5, ZBTB9, DHX34, PTBP2, CHTOP, TMOD3, MRPL17, COQ10B, SRSF2, EIF4G2, FKTN, ZNF622, RASSF5, TELO2, IRAK1BP1, UBN2, STX16, EFCAB14, H3C4, CRIPT, ZBTB41, TSC1, DROSHA, FLAD1, PDPK1, PTPRD, EEF1G, CTSS, UBC, AIFM2, PTGFRN, FYCO1, MAP3K4, PAK2, PATZ1, MTDH, MAL2, ZNF598, SAMD10, LAMC1, KMT2C, MAPK8, RIMOC1, STK35, UBE2O, ZIC5, ERO1A, SEC23IP, NPLOC4, RBBP7, C5orf22, MAN1A2, CRCP, CCT8, NUDT3, CLPTM1, LAPTM4B, ODR4, SMOC1, SPCS3, KDM6B, PPP2R5C, RNPS1, TYSND1, SFT2D2, DPH6, PPP1R12A, SDHAF2, RCSD1, GTF3C4, ABAT, SLC39A6, ANAPC5, METTL21A, ZNF12, PRRX1, MAF1, CCDC51, RUFY2, NPM1, CRK, SOCS1, SFXN1, MACROH2A1, FOXF2, RPL7A, N4BP1, SPIN4, CCDC6, TNPO3, UBE2D3, ANXA7, ZBED1, DUSP5, TAOK2, HP1BP3, RNH1, NDE1, ZSCAN26, H2AX, PLPP1, SLC24A2, MRPL3, BAMBI, ROBO1, IGF1R, ZNF445, ZNF473, ARL4A, GPATCH2L, PTAR1, SDC2, TRPS1, RYBP, SUCO, ZNF217, SH2B1, CAMK2N2, DNAJC13, H2BC5, TET1, FSTL1, ECE2, WDR37, IGFBP3, CCDC137, KCNK2, RAPGEFL1, PDRG1, BSCL2, NCOR1, ATXN2L, MIER3, RNF220, IFNAR2, MRPL51, SH2B3, MID1, GREB1, CXorf38, ATE1, ZNF507, SLC40A1, TXN, B4GALT5, ZBTB37, RHEBL1, UBE3A, PPP1R36, TBC1D15, VKORC1L1, PBX1, MZT1, LMTK2, ZNF706, IGFBP5, MON1B, GARS1, ZNF322, NCOA7, IDH1, NSD3, LTBP1, APAF1, CPSF6, IFNAR1, PRKAR1A, OBI1, KANSL1L, RNASEH2B, MTPAP, ITM2C, LARP4B, BBS10, RBM34, CALCOCO2, NOB1, HUWE1, SAMD9L, LOXL1, RNF34, ACTB, USP32, ADD1, FEM1B, NACC2, SYNM, TMEM245, SET, BCL11A, PRNP, HSD17B7, FBXO28, FAM168B, DDX6, APP, LRIG3, ABL2, SLC7A6, USP7, CUL5, CRELD2, ELK4, AHNAK, BICD2, ELL2, TBC1D9, ADNP2, ZNF143, RANBP2, IFRD2, USP31, PPIL2, PAFAH1B3, UBQLN1, ZNF827, EID2B, SRSF1, MPZL2, NDRG1, SOBP, ZBTB38, SLC35A4, MASTL, ZSWIM1, RABIF, CEP350, PDE12, RASD1, PKIA, EPM2AIP1, GPR137C, TBCEL, NAA30, FEM1C, APBB2, PRPF19, POLR1B, ANKRD13C, RPL15, PGM2L1, ZNF451, PPP1R15B, EIF2B2, NHSL3, PRKAA2, SLC39A14, DESI2, MAPRE3, KAT2B, SEC22C, RND3, ATG16L1, USP46, CBX8, DYRK1A, PAXBP1, CEP120, VCPIP1, TRIM3, HDDC2, MAPK9, CDC16, UBAP2L, RUFY3, MTCL2, SACS, LRATD2, ARID3A, ABCB7, TRAPPC14, ZNF813, MTPN, PRC1, MIDN, RNF4, MRE11, ZFHX3, POLE3, LYST, SLC25A44, ACSL3, RPL9, MAGEF1, PES1, REV3L, DNM3, TMBIM6, RPP14, MTF1, SAMD4B, ERBIN, CLDND1, AFF4, PNISR, CAV1, PELO, OTUD7B, CNOT7, GMNN, VANGL1, CDC50A, CBX5, U2SURP, NPAT, ZFP91, LIMK1, PHIP, EPB41L4B, FOXO1, BTN3A2, GNA13, CBX2, NSD2, CD81, EPHA7, TMEM181, ARID4B, IFFO2, SERBP1, RETREG3, JOSD1, ZNF81, SOCS6, PCNX4, NUP42, WDR1, KLHL15, ANKMY2, NLK, CREB5, KMT5B, YLPM1, TP53INP2, F3, MPG, FASTK, ZBED3, RNF213, ZNF431, PKNOX1, ZNF543, DHX33, DYRK2, SLC2A3, SESN2, STK11, RORC, HELZ, BRMS1L, RGMA, SH3BP4, WDR33, RASA2, MTFR2, RAB9A, BBIP1, ITPA, NDUFA6, RNF2, HERC1, DUSP2, ANP32B, ZNF587B, ZNF207, EIF3E, RTF2, ZBTB3, MAP1B, NFIC, OGFOD1, H3C14, SUN1, NFE2L1, SPATA7, SP8, LMNB1, RIT1, WAC, WIPF2, RNF145, COG8, DBNL, TM9SF3, ARHGAP35, SMAD5, ZFAND1, DMAC2, RNF150, SYBU, POGK, MAN1C1, CARNMT1, XPOT, METAP2, MFN2, DKK3, SNX27, GPR6, SLC30A1, CDK16, UBR4, CDK17, SND1, LDLRAP1, PIK3C2B, PCCB, FRMPD4, SLK, TRIM8, KPNB1, AGO2, ATXN3, HNRNPA0, HEG1, JMY, ZKSCAN5, DENND5B, ANKRD52, SSX2IP, OGFRL1, NAPB, ANKFY1, EAPP, ZNF680, CELSR2, PHAF1, DNAL1, ZFYVE21, STAT3, JAK1, ICE1, SERPINE1, CD274, B2M, KMT2E, JPH1, BABAM2, ZRANB3, RBM12B, ZDHHC20, CBX6, APPBP2, TACC1, USP25, ERAP1, STYX, H3C15, SCD, LZIC, TRIP6, BYSL, ZNF76, IER3, PFN2, MFN1, TRAPPC10, WIZ, CBLN3, PPP1R3B, TCF4, GPATCH2, SLC25A28, TXNIP, PARVA, SOCS5, POLR1F, AKAP5, GZF1, GCC2, C2orf69, DUSP18, GTPBP2, MAP3K8, MATR3, PPTC7, EMSY, ZNF793, MED21, NECAP1, HNRNPC, EIF1AD, CISH, WDR4, REST, XYLT2, OTUD4, URB2, EP400, FARP2, RAB5B, SYNE2, RFC3, MITD1, MCM5, CDC40, G2E3, PLEKHA1, OTUD1, CNTNAP2, MDM4, ITPRIP, MAP7, TET2, RCCD1, AKAP10, AJUBA, DAB2IP, ARL5B, WIPI2, NVL, NPEPPS, LUZP1, NUP107, GNB4, UBE3C, TYW5, MAGEB1, BRD1, CENPQ, TAOK1, COMMD6, SYAP1, PDE3A, TOLLIP, PCGF2, TMEM214, SLAIN2, RIF1, IGSF3, USF3, VTA1, DYRK3, WEE1, GOLGA1, UNG, PPT1, MFAP3L, HYCC2, PAFAH1B2, SS18, FAM91A1, DCTN6, MKNK2, SRGAP1, PNMA1, ADARB1, CCDC97, LARP1, ALYREF, MAD2L1, RRN3, MAPK6, GXYLT1, HECTD2, ZNF551, RPS27A, UBE3B, C8orf34, RUSC1, SUZ12, SLC5A3, ENTPD4, FBXO11, FAM169A, RNF38, ATP6V0E1, RBM26, SCAMP2, ITPRIPL2, TOB1, TOPORS, CHST3, SLC31A1, BRWD3, HCCS, MEGF9, DPY19L3, WDR3, NIN, KIAA0930, LASP1, ABCA3, ARHGAP1, SCML2, MEIOC, CBX3, SP9, TMEM9B, ATP6V1D, TAF8, MAP3K9, FUCA2, SPC25, IFT22, UBIAD1, UEVLD, GRID2IP, WASF2, ZMYM2, DHDDS, CDC37L1, RNF125, DYNC1LI2, KTI12, GSK3B, ZC3H11A, SENP1, ZNF280D, NIPBL, MAPK7, MPRIP, AP1G1, H4C8, ELAVL1, KCTD20, SH3GLB1, SERINC3, CMTR2, PAFAH1B1, ELOA, HDGF, SNAPIN, ZFTA, MSL1, ZBTB34, DCAF10, ANO6, SF3B3, SACK1D, WFS1, USPL1, GFPT1, CD200R1, TRIP10, AKT3, DNMT3B, VLDLR, PCGF3, OSMR, GNG12, IL17RD, AP1AR, UBXN7, IRX3, METTL4, GRAMD1A, YWHAZ, C9orf40, TPBG, C2CD3, PDGFB, CLSTN1, POLR2B, SMAD6, PLXNA4, PPP6R3, EGR2, GTPBP10, DCAF1, GDF11, IPO5, HAUS8, RBM28, VAT1, CDC42BPB, PLEKHO2, PSAT1, PPM1A, MAPKAP1, PPARD, RNASEL, PRRG1, SPAG9, DAPK3, CNST, H4C16, MED17, GAB1, SLC19A1, TMEM64, PIP4K2C, CASP8, TSG101, NDEL1, MXI1, SNX16, ARL9, CNOT12, GPR107, EEF1A1, RBBP6, STRN4, RBBP8, ACD, PEX5L, CCDC71L, TMEM100, ANKRD50, SH3GLB2, CAPN15, CALHM5, PIAS4, KIF23, EIF4G1, LRPAP1, RPL27, PPP2R2A, ZNF738, TLCD3A, RUNX1, CSDE1, TNKS2, CMIP, CUL1, SNX30, SKIL, MTHFD2, ORMDL3, ENPP5, ATPAF1, POLR1E, CTBP1, USP28, SAR1B, GSKIP, ZBTB4, YRDC, LMAN1, CENPF, SERPINE2, BCDIN3D, KAT6A, PDK4, CPEB3, KCMF1, PELI1, C19orf47, UNK, MAP7D1, ZNF664, PRMT5, PHLDA1, EPRS1, EXOSC6, CDC5L, KLF9, ZNF134, ELAC2, EIF3F, KPNA2, UBE2Q2, TRIM23, TUFT1, F2R, PRPF8, CDT1, SFXN5, PPP6R2, SIPA1L1, EXPH5, WDR48, TENT5A, KIF5A, ABCA1, PSMA7, MAP3K2, MINK1, DZIP3, FOXD1, MYBL1, UTP14C, ZBTB24, TMEM123, TOMM70, EIF5, UBE2E1, PUM2, BCOR, FBXO31, F2RL1, NOTCH2, PLEKHB2, PIP4K2A, TMEM138, RAP1B, NFATC3, ARFGEF1, NTHL1, ZC3H10, HSP90AA1, LHX4, PCMTD1, ZBTB5, SSH1, SIRAL2, CLIP4, TRMT10C, P2RY1, TNFAIP3, SYPL1, EIF4G3, EMP3, CLOCK, ROCK2, TMEM209, SYNRG, MACF1, NIBAN1, LPXN, KATNAL1, PRDX3, CPPED1, HOXA6, PPP2R5E, TTC9, PANK1, TBCC, EFNB2, ZNF655, TNPO1, GRB2, RBL2, FHIP2B, RPS6KA4, TTI1, LRP1, ADAMTS9, CNOT1, ZBTB39, RBM15B, SASH1, PPP1R12B, SEMA4B, MAPK8IP1, ARCN1, DDX18, SIPA1L2, MYO9B, GLI3, STX6, ZBTB18, EIF5A2, MAVS, DCTN4, MOSMO, CTDNEP1, USP21, HIPK1, BTRC, H2AZ2, C1QBP, JAZF1, ATP2A2, DNAJB9, MOB1B, MDM2, RNF216, FASN, RAB7A, ARPC2, SNX25, PFKP, LCOR, NSD1, CTCF, TES, CCN3, FGD4, RBM12, CILK1, BAP1, TMEM168, TSC22D2, CAMTA1, CLN8, SSH2, SH3RF1, NUCKS1, RNF44, USP3, H1-0, HARS1, RSBN1L, M6PR, EZH1, ARL6IP1, PSMG2, SGTB, MAD2L1BP, DMXL1, ZNF681, HUS1, PPAN, ATG3, FAF2, RGMB, ITPRID2, RRAGD, MCMBP, CLIP1, C1orf198, UNC45A, ATF2, CHIC1, DHRS3, SCML1, DERL2, SLC16A14, NRAS, MSMO1, GNPDA2, ZC3H4, EVA1C, FAM117A, FRMD4A, OCRL, RABGGTB, BCL11B, ZYG11A, TP53INP1, MICALL1, AGO3, COA5, CSNK1A1, MED13L, SNX12, ACTR3, HAPSTR1, POU2F1, FBXO21, RBSN, CLUH, MYC, FBXW2, GNAI3, SUFU, ITFG1, EIF2S1, RPL11, PCNX1, SLC22A3, ASF1A, CSTF3, NSMAF, ZNF770, HNRNPM, ZNF592, MKI67, WDR82, FAM167A, ILF2, CFL2, RNF103, NMD3, VGLL3, CYBRD1, TULP3, SASS6, VAMP7, RBM27, CHD8, STAU1, SLC7A11, RPA2, PGBD4, GNA12, ZRANB1, ICMT, CYB5D1, UNC119B, PPP6C, DNPH1, PTPN7, RPL30, KLHL24, WNT5A, NR2C2AP, CCND1, IPO7, CFAP97, TPRG1L, CD2AP, NBPF20, TBC1D13, CERS6, TMEM18, TRAPPC2, TNRC6C, FNBP1L, BRI3BP, KLF3, GSPT1, RAB12, CHD2, MARK1, PKP4, FITM2, CAPRIN2, SUPT16H, FJX1, MRPL24, UBE2B, NAPEPLD, ZNF385A, CRYBG3, PHC2, ZBTB33, TIPARP, LRRC57, PRKACB, SLC9A6, RICTOR, ZNF417, ZNF281, CUL4A, MAPK1, NSRP1, AKTIP, PAK1IP1, HLA-A, MAPK13, TRPM1, UGT2B15, SPRY4, FCHO2, ZNF714, TMEM33, SLC67A2, PGAM1, RC3H2, ZFP36L1, G3BP1, SEMA4C, FMN2, AQP3, SIK1, NFATC2IP, NUP62, EEIG1, TGFBR3, HNRNPDL, RAPGEF1, NFIB, H2AC25, TNRC6A, ZNF337, SP4, SUSD6, EGR1, KLHDC2, PI3, IP6K1, LGR4, DPP8, LUC7L2, ADIPOR1, ZBTB21, CPA4, KRT10, CDHR1, CORO1C, IGF2R, RYK, MORF4L2, SLC36A1, PREX1, USP15, ZNF202, OSBPL8, ZNF43, XPO4, NCKAP1, GDF15, GBF1, SMAD4, GPR137B, LRCH1, LIPT1, H4C11, KDM4C, TGFBR2, KLF13, TUBD1, SNX9, SEC11A, EIF4E, CNOT4, LATS1, H4C3, OSGIN2, ATP6V1F, DIAPH1, SLC61A1, PKD2, CUL7, PLAG1, TXLNA, ASCC3, CHD4, POLQ, DPH5, TBC1D30, MRTFB, DIDO1, RPS23, ATP9A, GPR63, ZCCHC14, TMEM43, CA2, TPR, UPF1, IKZF4, RASL11B, COG1, CCN1, DMKN, TENT5C, ZNF704, SEC16A, ARSJ, AGFG2, LMCD1, SERP1, LIMA1, SEPTIN8, PLAGL2, GCNT4, MARK2, ZNF391, AGPAT3, PHLPP2, MORF4L1, SMARCC1, PPP3R1, DECR2, DPY30, FRS2, GAPDH, KLHL8, IRF1, CDKN1A, VHL, INS-IGF2, SLC16A6, IGF2BP1, STK17B, TRPC4AP, ACLY, FST, UBXN2A, SLC38A2, C2CD2, NARS1, PKMYT1, MOSPD2, CKAP4, BMP8B, ZNF148, PPARA, GPR157, NBPF1, PIK3R1, CIC, FAM222B, RRP1B, RBPJ, OXR1, PPP1R11, MBD2, PPP2R1A, BMPR2, TP53, GOLPH3, SYNCRIP, MAST2, DUSP8, DUSP4, CREBZF, SCO1, MYO1E, RAB14, OSBPL3, IQSEC2, POSTN, RNF128, IRF9, RCAN1, ZNF678, GTF2H3, SIN3A, CRISPLD2, CSF1, MAP3K13, ZNF180, PRLR, HSD17B4, MANBA, PRKCI, PAWR, CETN3, MESD, FXR1, RAB21, TRIM65, ACIN1, ITGB8, RAE1, SLC46A1, DCAF8, KAT7, FBXL5, CTC1, DHX40, COPS2, FOXRED2, MICB, MKRN1, ANP32E, CACUL1, FBLN7, NF1, NCAPD2, FIGN, SCD5, CEP97, RAD23B, PABPC1, BRAF, ARL4C, SEC23A, ITPKB, SUMF1, YTHDF3, PAF1, SLC35F5, KCNH8, HMGA2, SLC30A7, ELK3, SDHC, ACSL4, HMGB3, JUN, COQ2, TSN, RTCA, CAPN7, LRRC32, CCN2, ZNF107, BMP2, JPT1, SCAMP5, UBE2M, FURIN, ZNF106, USP16, HSPA8, PMAIP1, CEP290, PTTG1IP, UBE2A, RAB8B, RMDN3, ACVR1B, ZNF264, KLF12, ZNF490, ZNF367, SDE2, IBA57
